Paper: PMC12109165
Gene lists read by software from the paper's tables and supplementary files (Rummagene). Names were converted to human gene symbols, whatever the organism studied; row order is not kept.

Column: biology-14-00543.nxml-Table_1-Name
Genes (5): GAPDH, IL6, JAK1, PTGS2, STAT3
